Gene lists read by software from the paper's tables and supplementary files (Rummagene). Names were converted to human gene symbols, whatever the organism studied; row order is not kept.

Genes (91): ABI3, OSTN, PDGFB, PRF1, XCL2, PRICKLE1, PLEKHF1, CLDND1, TBX21, DNAJC6, SCN1B, CX3CR1, FASLG, LIMA1, CD8A, INPP5E, AFAP1L2, SRGAP3, CBX4, HOPX, B3GNT7, SPN, RORA, KLRK1, IFT140, PRKCH, LCK, EOMES, GNLY, RASAL3, CD6, KIR3DL2, SH2D2A, PTPN4, NUCB2, GRK5, FHIP1A, RUNX3, ABHD15, RHOF, ATP6V0A4, ADCY3, SPRY2, PRKCQ, KLRD1, ZNF683, TAGAP, SLAMF7, SH2D1A, TXK, IL2RB, MVB12B, PPP1R16A, GFI1, CD40LG, SVOPL, CHST1, SLCO3A1, CD8B, RGS3, TRMT9B, CCL5, ARHGEF3, SYTL2, MSC, OASL, ADGRG1, PLEKHA6, NKG7, SLC20A1, WSB2, S1PR5, NCR1, RILPL1, KIR2DS1, CAMK2N1, ITK, IDO1, KCNK5, CCR8, GPR55, TRPM2, RALGDS, CTSW, TRAT1, CD96, PTPRF, SAMD3, PRDM11, ADAMTS14, SCLY
Column: Table7.xlsx-purple-Unnamed_1
Caption: Click here for additional data file

Genes (624): SINHCAF, PRKCE, NFATC2, WDR76, LMBR1, IPO5, PAWR, HMGA1, TOX2, FUT8, ZCCHC7, ZNF140, AGTPBP1, MAGT1, MBD4, SEPTIN11, LSM11, ZNF827, EHBP1, FBXO21, HDAC9, RETREG1, MTA3, USP14, CARM1, TRIM4, PI4K2B, NIPAL1, DNMT1, CRTAM, SMYD4, WDR12, EXOSC2, ST3GAL1, PSMD10, ZBTB14, IFFO2, BARD1, ICMT, GPD1L, TRIM2, CEP85, NADK2, THAP12, AMIGO2, MTARC1, RAD50, AHCYL2, RBL1, SLC35E3, MAGEF1, PJA1, CNOT9, FZD5, MCM6, HMGXB4, NNT, SERINC5, XPOT, DIP2C, CMPK1, WWP1, GIMAP8, RFX7, TP53, EXTL3, NUCLEOLIN, CAND1, ZPBP2, SLC4A7, CTSO, ZNF527, GTF2I, PGM2L1, ZNF146, FAM76A, PHTF1, ZCCHC10, ERI2, AFG2A, COBLL1, UBA2, GPALPP1, NMD3, METTL14, RRAGB, BRD3, HYLS1, SEPTIN6, TAF3, ASB13, NUGGC, RNF138, CLIP4, VAV2, SPG11, CD180, RBM28, GTF2E1, SMIM14, ZAN, ALG6, ELAPOR2, STMN1, NCOA5, IBTK, ZNF420, FAM53B, PPP1CC, RBM15, HSDL1, MYEF2, FOXO1, NFRKB, BCL11B, WDR75, ZMYM1, DZIP1, PDE7A, MYB, RNF144A, PTGDR, USP37, SPOCK2, NAV3, SEMA4B, TULP4, HVCN1, ZBTB5, CBX6, ERO1B, PPP1R16B, HAUS6, PARP2, RSRC1, PWP1, SBK1, TAF4B, SFMBT1, NCMAP, MRS2, LANCL1, TCF4, GFM1, MTRR, PARP1, IKZF4, PLAGL1, USP6NL, THUMPD1, SLC24A5, ZC3H4, PRKAR2B, ZNF367, DHCR24, TUBB, ZC3H14, KLF12, NUCKS1, ANGEL1, SPSB1, PIK3R3, TSPYL4, PIK3C2B, MIGA1, RUNX1T1, ZNF395, LIN9, PEG10, PPP3CC, ARMC1, CYP2U1, KIT, SMARCD1, PPM1K, GIMAP7, USP5, ZXDB, MPHOSPH9, BCOR, GATC, MTMR2, MAP3K1, CRIM1, ZNF852, ZNF652, PPIL4, ABCE1, SMC4, GTF2F2, ERCC6L2, AGPS, BEND6, R3HDM1, ALMS1, PATZ1, C2CD5, DARS2, ZNF689, OXCT1, RAP2A, HPS5, RASGRP3, IARS1, TIMM10B, RBMX, CHD7, TMEM64, CAPRIN2, KIAA0040, GCSAM, XPO5, SMCHD1, TRUB1, CAMK2D, NCALD, WDR36, TMEM263, SLC39A6, TBCEL, KLHDC1, EML4, CDC7, CD200, CD1A, RNF125, SEPTIN7, NEK1, NUP43, POT1, GATA3, B4GALT5, NONO, RAB29, RFX5, DNAJC15, ZNF621, GINS3, USP12, LDLRAD4, CRY1, PHYKPL, BRDT, PTCH1, SUMO2, LRBA, TCF7, ALS2, SCLT1, NUP133, GPX7, DUSP19, SLC25A53, PAICS, ILF3, STRBP, DNAJC18, CIP2A, IPO8, PYGO1, ENOX2, GART, TRIM59, ZNF362, SMC5, ZNF184, TES, RALGPS2, ZBTB38, GCSAML, TJP1, TMEM41A, DENND1B, GRPEL2, CNIH1, NUP160, MEX3C, LCLAT1, POC5, ZBTB1, HEG1, YPEL2, XPNPEP3, PGM5, VPS54, ZNF23, UTRN, CALCRL, DBF4, ELP6, CAMK1D, PCCB, CD27, ENTPD2, SRBD1, EPB41L2, MAGED1, RAB39A, WDR43, GOT2, SERBP1, TLK1, RDH14, PBX1, ZW10, SUCNR1, SP110, LY75, CCNG2, ST6GAL1, RCBTB1, NIPSNAP1, TOB1, SLC25A30, MAP4, ZNF496, KBTBD8, WDR31, IMPACT, TUBGCP4, ZNF197, ST3GAL5, TGFBR3, NASP, NSUN3, ZCCHC9, NEDD1, SFXN1, FAM117B, RAD54B, NDUFAF1, BMI1, GSPT2, L2HGDH, PRPS1, VMA22, ACTL6A, RNF2, ANP32E, NCOA7, USP42, ZNF566, AFF3, AGPAT5, NEMP1, STAU2, MTHFS, CEP57, SIDT1, DLG3, ZBTB9, MAST4, ABRAXAS1, RASGRP1, FYN, DNAAF2, NAA15, RESF1, POGZ, ZNF286A, SLC19A2, DYRK2, NUPR2, SSBP3, CDADC1, SARM1, RBBP7, MCOLN2, ESYT1, CRCP, SALL2, BLNK, TAF5L, ARAP2, MAP3K13, POU2AF1, SEPHS1, NLRC3, MTO1, DENND4C, CD276, VHL, AHI1, CTPS2, RAB39B, PRKACB, SUZ12, ZKSCAN4, SMAD3, APEX1, USP1, FRMD6, NBEA, RPS6KA5, ANKIB1, ITPR1, USP54, TOPBP1, TCAF1, EGR3, SMARCA1, SLC7A6, USP10, REXO5, RAB22A, NUP155, KCNA3, KLHL14, EEF2, NCEH1, MGA, AIDA, PKD2L2, CCDC149, CLIP3, ZNF572, GPR15, LDLRAP1, ADH5, RPL22L1, GPR174, CETN3, SERTAD2, PLPP1, MOCS3, ZBTB2, LIN7C, NUBPL, RPA1, EEIG1, SMARCAD1, CAB39L, ZBTB4, ZNF10, ZNF345, IFT80, G3BP1, LIMD1, MBTPS2, NINL, EHHADH, ATP11C, TAF5, CENPQ, BUB3, INTS7, DAAM1, DDHD2, TMEM123, PSIP1, NUP205, ZNF346, CASTOR2, CDCA7L, SAXO6, ARB2A, SKP2, GALNT7, MSRB2, PPAT, HLTF, PHTF2, ZNF831, NELFCD, PEBP1, ACTR5, KDM1A, TASP1, RCAN3, B4GALT6, OBI1, CHD4, KLHL7, NUP54, PHF13, HTATSF1, TRERF1, RFWD3, ZNF608, SLC25A12, LPXN, CCDC6, ZNF512B, FUBP1, CD79A, SPTBN1, RHOH, ZNF623, RALGAPA1, BCL9L, LRRC1, DIP2A, GOLPH3L, CDCA7, FBXO32, CDC14A, NMRK1, POGK, ETS1, MCCC1, SEC14L2, RIBC1, DOCK9, NXT2, VWA8, UNG, FOXN3, LYPLAL1, CXCR3, PRORP, MACO1, MTR, MLLT6, TMEM209, THEMIS, SYNCRIP, SEPTIN9, ZBTB18, MINPP1, DNAJC10, CAMKK2, POLD3, LAMP3, BEND3, FOXRED2, FANCC, PAX5, PRDM16, WDCP, KLF8, SP4, MTMR1, PDCD4, GPR180, RBFA, NTAQ1, TUT4, NUDT21, CDIP1, ESYT2, AGAP2, DDX24, TCTN1, SET, TCF3, ZNF512, TRIM37, AIFM1, SLC66A3, SLC67A2, POGLUT1, PHC1, NUDT15, SATB1, SLF1, HDGFL3, ITGA6, SAAL1, DIPK1A, EBF1, PHF19, IMMP1L, GYG2, KLHL6, CR2, ITGB1, HAUS2, ZCCHC3, BCAT1, TSC22D1, AKT3, STK26, ACAT1, NFATC2IP, CCDC50, EIF4E2, ZMYND11, NANP, MTMR12, LDAH, CCDC71L, SPATA13, LEPROTL1, NKAP, DDX21, GCLC, DISP1, TCEA1, SRFBP1, SYNJ2, ELP1, HS3ST3B1, SNTB1, RFC1, PURA, ZNF22, SLAIN1, EEF1A1, UBE2E3, GMPS, DEK, PIKFYVE, STIM2, MSH6, KCTD18, HPS3, MSH2, AGO1, HLF, KLHL42, POLA1, CLTRN, KLHL11, LRRC8C, ABCC1, TSPYL5, ADD3, SLFN11, TMPO, ACAD11, RABIF, INPP5F, EXOC4, XTBD1
Column: Table7.xlsx-blue-Unnamed_1
Caption: Click here for additional data file

Genes (393): ANAPC5, RASL10B, TMC8, CXXC5, CDPF1, MOB2, PACSIN1, ZNF296, TTI1, UBXN11, ZCWPW1, CA9, AEBP1, LLGL1, ABHD4, KLHL26, ZC3H12D, NRROS, TMEM268, GIMAP5, RBM3, PALM, SUN2, GAS6, SERPING1, PCBP3, PTGDR2, SDK1, RAB33A, PGAP3, KLHDC8A, DNMT3A, ADAMTS10, MAP3K12, PRMT1, MINK1, SPATS2, TLE5, LAT, TAMM41, GRHPR, GID4, GRAMD4, SUPT3H, SFXN3, WDR54, PITPNM1, KLC2, EFR3B, NT5M, OGFOD2, YPEL4, INPP5B, STAMBPL1, STMN3, CDC42BPG, CD5, GRAP, ADRA2A, KCTD17, SLC16A11, CCDC157, KCTD15, SLC38A5, TMEM151A, PTPN7, SH3BP1, MS4A1, CDH24, NRM, TRIB3, EML3, MPG, ABCB6, ZNF414, SPINDOC, CD248, ST6GALNAC2, ABCD4, CST7, ARHGEF18, RAPGEF3, MAZ, AP1G2, TBXA2R, ZNF219, PRKAR1B, TRAF3IP2, CMTM3, LPCAT4, SLC43A2, PACRG, HDAC7, IQCC, CCDC171, ATP2A3, NCAPH2, POLD1, CIRBP, ZFPM1, VEGFB, TECPR1, CHST7, MVB12A, CPT1C, HDAC10, PDXP, REX1BD, KCNN4, HINFP, UBE2E2, TCEA2, PYGM, TADA1, DUSP22, SLC2A11, DIRAS2, STX10, SCAMP4, GLMN, NUP210, P2RY10, HHEX, TTC39C, DRC4, BIN1, SLC48A1, ANTKMT, FCHO1, PDK2, SLC34A3, FLYWCH1, SLC12A4, PCOLCE, PCED1B, FASTKD4, TRAF4, LIN7B, SAMD10, TMEM163, BEAN1, XRCC1, WRNIP1, CTU2, CEP250, ZDHHC14, FASN, RNASEH2A, TRIB2, DMWD, CYSLTR1, EPPK1, TARP, A4GALT, EHMT2, UBE3D, WDR6, RAB11FIP3, CASTOR1, ADSL, COL18A1, PLXDC1, SPECC1L, POLM, ACBD4, PEX10, SMPD3, SERPINB2, DGKA, DTX3, ACD, BEND5, SPINT2, GPSM1, DBP, ACSF2, TNFRSF13C, MLC1, DCUN1D5, MED20, LMO2, TRABD, NPRL3, DNASE1, PMS2, DLL1, HPS4, CD19, CACNA1H, UBL4A, TLE2, SLC2A4RG, SNX22, IFNLR1, ZNRF1, AMBP, TBC1D22B, FCRLA, BEGAIN, CPTP, CD40, FGD2, HR, LCAT, SPDEF, ZFR2, GPRASP1, FAM43A, PANX2, D2HGDH, S100A13, KLF16, FRA10AC1, LTB, MZT2B, GJC2, ADPRS, CARD11, FAM241A, COQ2, AGFG2, FAM219B, XYLT2, JMJD8, TMEM40, NCR3, IER2, ADGRL1, IFT52, FANCE, ZNF48, RUNDC3A, DPEP3, PODNL1, ASB2, ESPN, MARCHF9, ZNF777, PVRIG, IDH3G, TNR, CDH3, CD79B, EVL, SNTG2, AFAP1L1, GORASP1, ACP6, LTA, CABIN1, CERS4, DGCR8, GIMAP7, TYSND1, EPHX4, RXRB, SCNN1D, SSBP4, ZBTB32, SLC9D1, BCL11A, BRAT1, HAUS4, ARHGAP39, B4GALT2, DCAF15, ZNF786, ZNF263, DLG4, HABP4, ITPR3, IGFBP4, ANKRD55, SGSM3, MAPK8IP2, ERAL1, MISP3, ECHDC3, ZFP64, GGT7, GUK1, TP53BP1, TBCD, CISD3, NUP214, TSPYL2, ZCCHC13, GLB1L3, NAPSA, FBRSL1, ABCC6, MTERF2, SLC35B2, TRABD2B, IL12RB1, RFC5, SEPTIN1, COQ10A, SIGLEC10, EFNA1, RORC, SCAP, BCAT2, ZHX2, TRNAU1AP, BHLHE41, TLR9, ABCB9, PCNT, P2RX5, GSTP1, SLC7A6OS, ARPC5L, ZSWIM9, UBASH3A, CARNS1, LBH, ZC3H7B, KCNK10, TNFRSF25, NSMCE4A, ZMYM3, ZNF688, NAA40, CD22, FAM117A, GYPC, ACTR1B, TMEM145, LAS1L, CRTC1, IFT38, ZNF70, RAD9A, VAMP1, CD72, NFATC1, RFTN1, PRAG1, SERPINB6, TRPM4, AIMP2, MAP2K6, STAC2, TBC1D10A, ZNF575, CARS2, XRCC6, DALRD3, SH3GLB2, TJP3, ANKRD54, CACNB1, NFYC, ZNF428, MAPK8IP3, SLC19A1, MGAT4B, TMEM106C, PRPF40B, FLAD1, CIITA, PTP4A3, PRRG2, PRKD2, SCUBE1, SYP, TMEM161A, TARBP1, NLGN2, FBXW4, ZP3, CHIC1, PRXL2A, MTA2, TP73, ACAD9, PTH1R, EED, POLD2, WFDC1, CDC34, PXDC1, TEX9, CRYBG2, TMEM134, SLX9, MYO1C, TLR10, NCKAP5L, DTNB, INPP1, RRAS2
Column: Table7.xlsx-brown-Unnamed_1
Caption: Click here for additional data file

Genes (153): INPP1, AEBP1, PPM1M, FAM219B, UBL7, BCL2L12, KCP, SIGLEC10, ANXA11, CD22, GRHPR, TRIM34, CFAP119, EPS8L2, NUBP2, MZT2B, FCGR2B, SLC5A2, FASTKD4, INPP4A, FADS3, RABL6, NOP2, MS4A1, ATAD3A, MAP4K3, FGD2, TMEM42, WAS, TELO2, NT5C, CHKB, HAUS4, CCDC61, RHBDF2, STARD3, TEPSIN, ATP2A3, FCRL1, TBX21, NCDN, HPS4, ZBTB32, RBM34, GEMIN7, LRWD1, PDE4C, GSTK1, POLD2, ADAT1, DPH7, SCAMP4, ABCD1, ZP3, GPD1, PHYHD1, SPATS2, TMEM134, CDH5, SRA1, MPG, GSS, CDH3, SH3GL1, TRIB2, CASTOR1, LEMD2, EML2, DPEP2, KCNN4, MDP1, TMEM120B, FDX2, LRSAM1, B4GALNT4, MLH1, GFUS, PGAP2, CD19, SH2B2, SCN1B, HELQ, ZNF414, SLC19A1, METTL26, TRPT1, TBCD, BEAN1, PTCD3, CPT1C, TSSK4, SNX8, WDFY4, ACBD4, AK7, SGSM3, REC8, SLC12A4, CARNS1, FBXL6, CFAP410, ARPC5L, CMTM7, ABHD12, ERMARD, DALRD3, NDUFAF3, DDX51, CERS1, SPDEF, GTPBP4, MTFP1, EXOSC7, ADORA2B, FUS, CD40, EPN1, TMEM145, DPEP3, CARS2, PODNL1, TFR2, ARL6IP4, TMEM222, FLAD1, RRP1, GIPC3, CARD11, PLEKHD1, SIRT5, BOD1, ZBTB45, WDR74, VPS9D1, OSGEP, TRNAU1AP, NOP14, GRAMD1A, GRINA, NOC2L, TRABD2B, MIIP, ARMC6, POLM, INPP5B, ST6GALNAC2, ADAT2, POU2F2, CDPF1, ADAM11, GRAMD4, LCAT, MYO1C
Column: Table13.xlsx-black-Unnamed_1
Caption: Click here for additional data file

Genes (304): SHTN1, RAP2A, TMEM167A, SLC44A1, MBOAT1, ISOC1, STK3, CLCN5, CTSB, GALNT1, RXRA, SLC16A1, S100A10, EHD4, TMTC4, BMP2K, TPPP3, IFNAR1, RAB1A, ARF3, LARS1, TMEM150B, PDXDC1, ACER3, TMEM135, PAPSS2, ATP6V1C1, COMT, TPM4, CAPZA1, S100A4, ZSWIM6, PAQR8, GAA, NDRG1, YIPF4, CNTLN, MARCHF1, ATP6AP1, VPS35, PIK3CB, CCR2, WWC3, DFFA, ATP6V1B2, RFWD3, TNFRSF1B, FAM91A1, ZFYVE9, CD86, PLXDC2, IL1RAP, GBE1, SRD5A3, NEK1, LAMP1, RAB18, CTSS, DLC1, RELL1, APLP2, MAP2K4, ZNF385A, NAGA, LRP12, GPR27, EFR3A, RAP1B, PAM, CNOT7, AKR7A2, TBC1D9, ATG7, PHKB, TMEM184C, PSAP, HEBP1, EMILIN2, TSPYL1, F13A1, CLEC4E, SCARB1, PKIB, CD163, NUP155, ZFYVE21, MFGE8, TXNDC16, EVA1C, RP2, CERS2, QKI, PNMA1, EMP1, LAMP2, ARHGAP18, DAPK1, DISC1, ACTR1A, LARGE1, MICU1, ATF6, TBC1D2, ATP6V1A, SCPEP1, THEMIS2, ACTR2, TMX4, MGST1, BECN1, CREBL2, IL10RA, ACSL1, ANXA3, PRXL2C, ACSL6, ERP44, VLDLR, CAT, RWDD2A, NINJ1, EMP3, COP1, PPP1R2, SMC6, CST3, AIF1, ANXA5, SLC16A5, EPB41L3, TRAPPC8, GAB1, SELENON, SMS, GOLM1, SIGLEC5, CD59, OSTM1, PRELID1, EFNB1, ATP6V0D1, SLC5A6, ITFG1, CTSC, FRMD4B, FNIP2, SLC49A4, STOM, ATP1B3, TNFSF13B, SNX15, DSE, CSF2RB, MAFB, GDA, RAB6A, MCFD2, RAMP2, PGAM1, GNB4, COLGALT1, CTNNA1, TMBIM1, TGFBI, RBPJ, TICAM2, ZDHHC20, TBC1D12, SLC35F5, PPT1, ZNF496, SULT1A1, LYPD3, NUP205, GPR137B, PNPLA8, REXO2, PECAM1, NMNAT1, HACD2, LDHA, DIAPH2, SHISA5, KLHL3, CAST, RNGTT, RCN1, EPS15, QPCTL, RAB5A, KTN1, PRCP, SLC38A7, SIRPB2, MARVELD1, UST, DPYD, HMOX1, HNMT, BTBD10, XPR1, MOSPD2, TMEM168, VIM, MAP4K5, TLR7, GOLIM4, NOD2, NECTIN1, ICOSLG, POR, SUCO, IL6R, PSEN1, COA7, XDH, SPRED1, TLR4, USP1, C3, NPC2, ANXA4, NARS2, IDH1, SIPA1L2, LYZ, ALDH7A1, WDFY2, KIDINS220, TFEC, ELOA, BNIP3L, PPM1D, WASF2, CFP, TOPBP1, IPCEF1, TXNDC17, TBC1D8, DPYSL2, NBDY, DOCK1, CD14, GM2A, TMEM38B, AGFG1, SLC35F6, GRK3, SLCO1B3, FTL, AHCY, SEC62, LACTB, ACTR3, DMKN, PAPSS1, ALG8, TBCK, SPTLC2, TNFSF13, SLC46A2, MPP1, ASRGL1, CTBP2, TMEM51, IL1R1, PLXNC1, MEF2A, LDLRAD3, DPY19L1, NLRC4, CTNND1, TBC1D15, PGK1, CHP1, CAVIN3, SPHK1, SLC31A2, SNX10, DOCK4, CFD, PCYT1A, SEMA3C, TFG, PPFIBP2, STEAP3, PLBD1, GINM1, MFSD1, ADAMTS2, CAPN2, CSF1R, SPTLC1, VDAC1, TPP1, GNPTAB, TMEM184B, AQP9, MON1B, HPRT1, GLUL, SCAMP5, NUMB, PEPD
Column: Table13.xlsx-blue-Unnamed_1
Caption: Click here for additional data file

Genes (325): PLK4, CENPE, CCNB2, UBR7, OAF, POLA2, MT-ND5, LYSMD2, CANX, TOR2A, ORC1, BIRC5, ABCA5, TMEM258, CDK1, ESCO2, GNPNAT1, FKBP2, PBK, NDC80, TRAM1, SLC30A6, PTTG1, SEC11C, SLC31A1, MTDH, CENPK, TXN, XBP1, TNFSF12, KPNA2, ECT2, MLEC, CENPA, TMED10, ENTPD1, CENPS, SUOX, KIF2C, PRR11, FABP5, CDC20, BRCA1, UBE2J1, POGLUT2, NCAPG2, RUMY1, HSPA5, OSTC, PXK, AURKA, GNAO1, SHCBP1, RRM2, MCM5, EPB41L2, CASP3, SERP1, CLDN3, ATP13A3, TMEM97, PARP16, PDIA6, SLC39A14, GOT2, EMILIN1, SLC29A1, SLC25A3, MAN1A1, HERPUD1, LMAN1, TMED2, PDIA4, SHMT2, TOP2A, HM13, SLC25A5, FAM20B, CCNA2, MAGT1, TTK, NCAPG, TMPO, PRC1, CYCS, CRYZ, FNDC3B, DEPDC1B, FIGNL1, MEF2C, PLP2, DNAJC3, GABPA, MYDGF, LYPLAL1, ARID3A, ALCAM, ARHGAP11A, TXNDC5, ATL3, LDAH, L2HGDH, FOXM1, MIS18A, DNAJB9, CENPH, WNK4, SEC24D, MGAT2, BHLHA15, GAS7, RFC4, GINS4, GSTCD, CADPS2, HJURP, SYT17, KIF18B, MAOA, IARS2, DTL, SMC2, ME2, ANXA2, POLQ, RPA3, KDELR1, XPOT, MZB1, MANF, TPD52, ATP7B, PLK1, HYOU1, ANKRD28, FEN1, SDF2L1, SEC24A, OXCT1, CCNE1, RPN1, HGF, DNAJC25, SPAG5, TRIP13, MCM6, KIF14, WEE1, STXBP1, SSR3, GGH, SUZ12, ALDH18A1, IRF8, CCNB1, EIF2AK3, MAPK6, RECQL4, ASPHD2, MASTL, CDC25C, ABCE1, BUB1, UBE2C, CENPF, KIF4A, MCM10, CCNE2, PCNA, SEC61B, PDHA1, KIF22, AGPAT3, NEK2, SMAD5, HSPA13, MOGS, STARD13, ERGIC1, MCM4, LYPLA1, CALR, TDG, LRRC59, BPNT2, SPCS3, MCM2, TFRC, SPG21, FANCD2, HDLBP, SLC35B1, GOLM2, CDCA2, DLGAP5, LIN7C, CCDC34, MRS2, BRCA2, CHAF1A, LNP1, E2F8, LAIR1, MELK, KNL1, THAP12, RCN2, SEC61A1, PCLAF, KNTC1, RAD51, CCR10, UGDH, SGO1, ADA, MAP3K21, TGFBR3, IDH2, NUSAP1, KIFC1, ELL2, PRDX4, GMPPB, HSP90B1, TOP1, ERO1A, GMDS, MTFR2, FAM3C, CYP20A1, SEC61G, SLC10A7, RRBP1, PGRMC2, CENPW, NUF2, CENPN, RBBP8, UCK2, CKAP4, CDT1, SLC17A9, MMS22L, FBXO5, SPTY2D1, MIS18BP1, BDH1, DNA2, CCNB3, MYBL2, HELLS, STIL, SPC24, KDELR2, POC1A, AACS, KCNN3, CBX2, MISP, EXO1, TMEM165, IRF4, DNAJB11, CSGALNACT2, TPX2, RRM1, ERCC6L, GMPPA, FICD, JCHAIN, CSE1L, CHTF18, ESPL1, PYCR1, TENT5C, LNPK, MAGEH1, STT3A, EDEM3, CKS2, SRPRA, TMED7, CRELD2, AURKB, CKS1B, KDELR3, SYNCRIP, MSRB3, ASPM, F2RL1, DDOST, CDC25A, PLPP3, GINS1, SLC7A10, ERN1, PARP2, SRM, AK2, CDCA8, CREB3L2, SLC30A7, CDCA3, ACO1, TRAM2, SELENOS, TYMS, P4HB, SLC1A5, BUB1B, NGLY1, ARFGAP3, LARP1B, ST6GALNAC4, EVI5, SLC41A1, PSAT1, EEF2K, NT5DC2, MCM3, AQP3, KIF11, SPDL1, CLIC4, LPCAT3
Column: Table13.xlsx-brown-Unnamed_1
Caption: Click here for additional data file

Genes (79): TSPAN5, GFER, PSMB8, CAP1, SQSTM1, SYNGR2, SEC11A, LYN, ADRA2A, HABP4, MRPL12, CD48, ZCCHC13, PHPT1, PDF, PIKFYVE, SLC44A2, ZMAT5, ZCCHC17, FCRLA, SNAP23, TAF10, BANK1, RTF2, NEK5, MRPL34, ADORA3, ALDOA, PKD2L2, TSR3, TRIM13, PXN, GABARAP, UBXN1, TMEM234, DOK3, NFYC, GPI, TMBIM6, CD81, ATP12A, ITPRIP, LLPH, SNX11, INPP5D, GSK3A, PTPN18, CHMP2A, OSBPL9, LSM8, ENDOG, MRPL20, UBL5, CAPNS1, SH3BP5, ITM2C, LBH, SMAGP, CSRP1, MRPL42, SOX5, NADK, GNB2, SSNA1, TFEB, TNIP3, STK17A, TMEM229B, P2RY10, LIMD2, GRK2, ATP6V0B, VKORC1, PLXDC1, PSMA6, CD180, CORO1A, CHMP4B, HYAL2
Column: Table13.xlsx-cyan-Unnamed_1
Caption: Click here for additional data file

Genes (69): CHMP3, GAREM2, CAPZA2, DNASE1L1, GCHFR, CYFIP1, COX15, EFHD2, NDUFA5, RPP38, TREM1, PINX1, FLII, S100A12, SORD, PYCARD, HCLS1, HDHD2, YARS1, EDEM2, PLOD1, PUS7, UGP2, GIN1, COQ4, FUT4, RBM19, TADA2B, DDX10, TUBGCP4, HMGB2, TMEM177, ATP6V1D, LMNB1, GRN, GLYCTK, ATP5PB, TSLIG3B, MPV17L, BAG3, UFM1, FEZ2, ADPGK, WFS1, DCTN5, LAMTOR1, THNSL2, FKBP15, CLEC5A, NCF4, MAPKAPK3, METTL25, RABL3, TXNL4B, RPP40, TLR2, AMDHD2, SLC15A3, GPHN, TASL, GPR141, HMCN2, MR1, CNDP2, ABAT, MPEG1, UTP20, MTHFD1L, PRADC1
Column: Table13.xlsx-darkgreen-Unnamed_1
Caption: Click here for additional data file

Genes (34): MCAM, CYSLTR1, PRMT1, ADGRG5, BCAT2, HHEX, PPP1R35, KLF2, FAM241A, RXRB, POLD4, GRAP, RNF122, KCNK10, CD79B, FAM43A, TLR10, ARHGAP9, TMEM160, TMEM40, PPP4C, TMUB1, STAMBPL1, IQSEC1, VEGFB, TNFRSF13C, YPEL3, PTPN6, UNC119, LMO2, ST3GAL4, STRBP, HS3ST1, MTA2
Column: Table13.xlsx-darkgrey-Unnamed_1
Caption: Click here for additional data file

Genes (22): ARG1, SSX5, IFRD2, KLF1, PCTP, TEP1, ARFIP2, HBB, ATP5F1E, REEP1, ATP5IF1, STRADB, HBA1, SPAG8, SCN2A, CA2, HBM, ALAS2, FAM184A, GYPB, EPB42, RAB3IL1
Column: Table13.xlsx-darkmagenta-Unnamed_1
Caption: Click here for additional data file

Genes (37): CCDC88A, GPT2, KCTD19, ATP10D, GSAP, CKB, ITGB1, ADAP2, B3GNT3, SLC2A6, EBI3, SH2D1B, NAV1, MVP, PGM2, ARHGEF40, SGSM1, FOS, NR1H3, MITF, ENO3, ENPP5, KLF15, CALCRL, SH3PXD2B, IFT27, SBF2, ACE, NR4A1, TRIM47, SPIRE2, SNX24, RSPRY1, NEDD1, MYOF, RHCG, PLAGL2
Column: Table13.xlsx-darkolivegreen-Unnamed_1
Caption: Click here for additional data file

Genes (38): GIPC1, ANTKMT, SLC48A1, TEAD3, CACNB1, SPATA21, HVCN1, HMGA1, PRR7, STX10, MAZ, TP53I11, GPR19, SNX22, THRA, SLC25A12, SYTL1, CRACR2B, SLC29A2, INAFM1, SLC25A35, SEMA4B, TJP3, SLC16A11, PSD, ZNF608, POLD1, GALT, ACY1, BLNK, NR2F6, PERM1, RNASEH2A, PTCH1, FBXL8, SLC35B2, PNPLA2, PRRG2
Column: Table13.xlsx-darkorange-Unnamed_1
Caption: Click here for additional data file

Genes (50): TREML2, UTP15, ARRDC3, EMC2, SHPK, IARS1, PABIR2, CKAP2L, H2BC5, ARL11, DOLK, GTPBP10, DDX18, URB2, ZNF367, APTX, RNF168, LYSMD4, LCMT2, METTL14, ZC3H4, XXYLT1, QTRT2, POT1, GTF3C3, NUP133, SAV1, ZNF674, GLMP, ELP3, DDX21, SMARCAD1, ANGEL1, ELP2, NKAP, RNF26, TYW1, ZBTB22, DECR1, NUDT15, H3-3B, ZNF789, IBTK, MTSS1, UBA5, TSR1, SLC35A3, FAM120B, BBS10, USP14
Column: Table13.xlsx-darkturquoise-Unnamed_1
Caption: Click here for additional data file

Genes (212): RNF187, OBI1, TRMT1, CCT2, MRPS24, POLR2J, PEBP1, EIF1AD, EMG1, OSTF1, DNPEP, EIF2B3, TMSB10, CTPS2, NDUFA12, UBXN6, UQCR11, CD79A, MRPS9, NUP62, SNRPD3, SNRPD2, SRSF3, PRORP, EIF6, INTU, DOHH, SMIM12, TMEM242, TIMM17A, CCNDBP1, PPA2, MRPL15, RFXAP, SNRPE, PCYT2, ZNHIT6, SLC43A2, EIF2B1, COPS9, TSEN15, TIMM10, SDHAF1, SSPN, CD74, ORC3, PTCD2, NOL6, CFDP1, CLNS1A, NDUFB5, DYNLRB1, TTC1, PNKD, MRPS26, UQCR10, RBBP9, GINS3, EIF3B, NOP16, CCDC86, ALYREF, SEM1, PET100, MFNG, PARK7, TNFRSF21, SWSAP1, ACAA2, SMYD5, ATP5ME, TIPE2, EDF1, NPEPL1, POLE4, MED18, DDX49, NOC4L, COA5, ADGB, SIL1, FBXO6, NDUFB9, FASTKD2, CALM2, WDR43, NELFCD, ST6GAL1, MRPL54, PSMC3, TIMM8A, RSL1D1, NDUFAF1, RRP15, MRPL48, SNAPIN, TMEM208, SH3BGRL3, DDX56, COMMD4, NHP2, MRPS12, HSPBP1, MRPS7, SNRPD1, DTWD1, BMS1, ARMC1, AP2S1, RUVBL1, ARL2, DDX47, OSBP2, VPS41, H2AZ2, COX7C, DDX54, AURKAIP1, DNAJC19, NDUFB11, MPHOSPH10, ARHGDIB, XTBD1, PCBD1, TRMT61A, CRIPT, NDUFAF8, VPS28, ATP5MJ, BLOC1S1, CHTF8, CLTA, TCEANC, C1QBP, UTP3, PTPA, BRIX1, PRPS1, RPL22L1, AATF, COMMD2, TRIM37, GTF2H5, HTATSF1, CFL1, SUCLG1, UQCRC1, GRWD1, TTC7A, EI24, TOMM6, PHB2, NTAQ1, MCTS1, RANGRF, FBL, SPAG17, PSMB9, PTRHD1, ATP5MC2, MRTO4, TUFM, PNO1, SNRPB, GPN3, EEF1D, NUTF2, TMEM185B, GART, SNRNP25, RRS1, CFAP73, MBD3, ARPC4, MICOS13, PRPF19, NDUFA13, PDZD11, PHB1, WDR77, FBXO47, CYB5R3, BANF1, SAE1, RIOX2, ERH, PPM1G, RUVBL2, SNRPF, NOLC1, SNAPC1, PIGW, HSD17B10, ENO1, CCDC59, NUCLEOLIN, TMED3, NHEJ1, TK2, ARL2BP, PSPC1, FARSB, MLST8, CCT5, MRPS27, SERBP1, POP5, APEX1, TIMM13, TIMCC, TIMM29, ZNF593
Column: Table13.xlsx-green-Unnamed_1
Caption: Click here for additional data file

Genes (119): TMED5, ARHGAP10, TMOD3, SGK3, WAPL, ARB2A, MRC2, CYTIP, SNX27, MTMR9, ATP7A, PEX13, BBS7, SNX13, ATP6V0A1, ABHD13, THAP5, WAC, FBXO33, KLHDC2, RNF217, NEK7, RETREG1, FBXO34, HECA, NUP58, AGO4, DESI2, TSPAN33, C1GALT1, ADAM10, ZHX3, LACC1, TWSG1, CD58, CD4, SLC25A24, SERPINE2, ACOX1, SERAC1, PDE4A, WIPF1, TSPAN13, ITGA4, SMURF2, RAB39B, PRKCE, NNT, TMLHE, MPP7, EAPP, LNX2, LPIN2, STAG1, PIP5K1B, MAN1A2, RNF145, PPM1H, MAP4K4, MCMBP, ZNF148, PDLIM5, PPM1A, SLK, UBE2R2, G3BP2, MGAT4A, FNIP1, PDP1, SETD7, AHR, HECTD1, CBFB, CDC50A, TRIM24, XG, ZFYVE16, CHST2, HIBADH, ENPP2, ROCK1, GSK3B, BMPR2, CPNE3, MGAT5, MIER3, STAG2, CYP27A1, RNF169, PIK3CA, PELI1, OSBPL8, ACSL4, PTEN, SOS2, YES1, PI4K2B, OXR1, RNF13, GFPT1, TAB2, MAML3, NCK1, CRYL1, KLHL6, PTGER2, CTDSP2, NBR1, CRLF3, WASHC5, ZNF322, KLHL11, TAB3, ZMYND11, CAND1, CDON, MFHAS1, PALS1, HIPK3
Column: Table13.xlsx-greenyellow-Unnamed_1
Caption: Click here for additional data file

Paper: PMC8559434 (part 2 of 3)
